Paper: PMC5376649 (part 4 of 5)
Gene lists read by software from the paper's tables and supplementary files (Rummagene). Names were converted to human gene symbols, whatever the organism studied; row order is not kept.

Column: ncomms14744-s9.xlsx-Overlay_SCC13_screen-Unnamed_3
Caption: Supplementary Data 8YAP, TAZ, TEAD signature
Genes (1848): TMTC2, IQGAP3, HPGD, RNF213, MBOAT2, METAP1, B3GNT2, CEP290, EPHA7, OR2A5, KIRREL1, LRRTM3, RELN, COG6, COL18A1, B3GNT5, TRIM43, NAT10, SEC23B, GIT2, TPO, TUBG1, SNTG2, CTSL, PTHLH, ADCY9, TLX3, MYT1L, ATG4D, TUSC3, CRKL, CAPNS2, EBAG9, ATP2B1, SH3BP5L, NCOA2, SLC2A1, LOXL3, LMNB1, MARCO, YTHDC1, FOXC1, ZMYND19, BTNL8, KRT18, ATXN2, SETD2, DAG1, CHIC1, TLE3, TPST2, PRKAR1A, ANK1, MGAT4A, DRAM1, ALDH1A1, FGD6, TMEM160, CLDN23, SEMA6D, CMIP, DCBLD2, KCNJ1, ADAMTS2, TIAM2, NFKBIA, TTLL4, POLE4, MTREX, CXCL13, VAV2, AGTR2, ARFGEF1, NR3C2, MAN1A1, CIRBP, TSPAN2, CPEB3, MGAT3, DRD2, HHIP, RFFL, HLCS, GDPD1, GOLGA1, PTGIS, RORA, SHROOM2, ZNF708, HPX, RPS3A, CENPE, LRRC8D, MYC, HSD17B2, ADARB1, ACO1, FXN, CDH20, LYPD1, ZNF532, EPC2, P2RY14, ARHGAP18, RAG2, RTP1, NOAZFP, SPOCK2, HIVEP2, RCN1, MPP4, AKR1D1, ZNF469, ERAP2, LAMA1, SERTAD2, TTC28, ECT2, MOBP, TRAPPC3, LEP, SYTL2, SCAPER, SCHIP1, HAVCR1, FADD, CCR7, TBX19, USP20, PRPF40A, IGF1, AP4M1, MYL12A, WASF2, DDX11, LYPD6, TEX12, BACE2, CASP3, BNC1, CEP70, SVBP, TNFSF8, PPP3CA, UPP1, SLC20A1, CES3, PDE7A, LASP1, ST3GAL6, DDX10, CDKN1C, IL4R, LHX5, GRAMD1C, MAFF, ZNF138, MAF, FAM89A, SFXN4, OSBP2, OPRK1, BNC2, SUCNR1, RALA, MSR1, TPCN2, ZHX3, IQSEC1, DDX46, RIT2, CGNL1, SCFD1, DAP3, PRKRIP1, MOAP1, AKAP12, NPR3, SEMA3D, TRIO, ATP12A, SNTA1, DNAJC1, CLDN1, DHX15, BANF1, AGAP3, MCCC1, DERA, ZNF212, GDPD5, KCNG2, MAGEB2, CD70, B3GALNT2, GC, SPTBN5, FAT3, DAW1, CDC42EP3, SSH2, KRT23, SIRPG, EPHB1, ZNF90, GHITM, SNAI1, PFN4, ST6GALNAC5, CRYBB1, CD151, IL22, OR5AK2, GPR87, NKX2-3, TAS2R14, CPA3, KCNK15, PRDX3, TSNARE1, TMED7, TRAPPC4, KCNJ2, TP53BP2, MRPS24, GPR143, NCK1, CYLC2, EEPD1, SLC43A3, AHSP, ASPH, SLC1A2, PRKCE, TNFAIP3, DLG2, DRD1, DENND2D, ABTB3, RASGRF2, PDE8B, SLC5A1, TACSTD2, DKK3, EFTUD2, QPCT, SEL1L2, RYBP, C6, FHL1, CAMK2G, TLK2, OGT, IVL, ARGLU1, ZBTB10, TMTC3, KREMEN1, ELOVL7, POLR2B, IQGAP1, SNAPC1, FLNB, FLRT3, IER5L, NUFIP1, MTF2, NPR1, AHNAK2, RPS24, BDNF, FAM167A, PRDM6, ELL2, HTRA1, GPC5, RASSF9, GNLY, AVEN, ZNF782, RBM20, SEC63, DNMBP, LRRC32, MAPKAP1, SYT7, TTC8, USP9X, KRT20, CSTF3, RTP4, ESR1, RIPOR2, LRIG1, CACNG4, NCAM1, TBCEL, GNPTAB, CTNNBL1, GFPT2, MACC1, TOP1, ZNF366, TMCC3, OLIG2, MMP16, APCS, IKZF2, SYT13, RNF185, CST6, WIF1, PPFIBP1, PRMT1, DPYD, NKIRAS1, FAM20C, GNAT3, ALPK2, HLF, ZDHHC17, CEP152, LIMS2, SPP1, DAAM1, COQ2, PDE1A, SPPL2A, GDAP1L1, SGO1, HAS3, BFSP1, TULP2, RIGI, SH3BP5, ANKRD46, CTSZ, CNTN5, ATOX1, HIVEP3, KIF5B, DIDO1, FCHO2, RGS6, KCNN2, P2RX7, OXNAD1, SH3GL2, SCTR, POT1, ARID5B, RASGRF1, KCNJ8, DTNBP1, BICD1, LRRC20, DMAP1, IARS1, SMC3, TDRD3, PANX1, BCL2L11, CR1L, GYPC, XRCC4, TLR4, CYTH1, SKAP2, PRMT7, ARPC5, RNF141, SLC16A7, ASTN2, ZNF655, ATP9A, INO80, ISYNA1, MTBP, FCHSD1, RALGPS1, SSBP2, SLC27A1, PLLP, ANOS1, ZSWIM5, FRMD4B, SPP2, PARK7, BMS1, NFE2L3, DUSP5, SLC9A7, DGKD, EYS, CILK1, TLE1, CPA4, UBR4, GTF2H5, PLEKHG4, DOCK2, RRAGB, TIMM8A, RIN1, STH, EGR2, RAB2A, COL5A2, GFOD1, RASL11B, SACK1A, DKC1, COPS8, TNFAIP8, KIT, SF3B3, SLC16A2, LILRB2, OTULINL, SART1, PAPPA, GSDME, RBMS3, RAF1, LHFPL2, ZNF611, STING1, CDCA8, PSRC1, LYN, KRT7, MAP3K7, DUSP23, GAS7, PARD6B, CENPV, RPP40, YWHAB, DNMT3A, H1-2, OPA1, FBXO9, STARD7, KCNC2, BCL2, SPOPL, COL5A1, ADD3, SLC39A1, KCNH7, NR1I2, RMI1, CNRIP1, SH3RF1, ZNF582, ZFP28, JAKMIP2, USP43, ARHGAP29, PITRM1, CRTAC1, KIAA1217, CEACAM3, IRF8, MOCS3, NPSR1, CPA2, GLRA1, EID2, CRTAM, EXOSC9, EIF2AK1, PKNOX2, AACS, LDLR, ADAR, MORF4L2, ROPN1L, CNTF, HOXC13, GOT1, NEDD9, ARAP3, ATG3, COL22A1, TJP1, SEH1L, CHAF1A, ASB9, RAD23B, SPRY1, SSTR1, NBN, TTLL5, NIPBL, MAFA, KNL1, SNX8, CYP26B1, WDR44, CBX5, MAP6, RASGRP1, TRERF1, UGT8, CLCN4, LZTS1, PSD3, PDLIM1, NPAS1, CHN2, UBE2E1, PTPRJ, DEPDC5, TNKS, CREB5, ADRA2A, CREB3, SLC8A1, DUS2, CRADD, LMNA, RAP2A, CPN2, CCNL1, ARHGAP6, FSHR, TNFRSF1B, YWHAZ, KIF23, NOTCH1, FOSL1, RASA2, VIT, TIMP3, FBXW11, OR56B1, ARL2, NDUFV2, EXPH5, DCUN1D5, MBP, NFIB, TNIP3, ZNF827, PALM2AKAP2, SFXN5, EXT1, MAPKAPK2, CHCHD3, RSL24D1, PI4K2A, WDR1, CPO, GFPT1, SNRPE, POU2F1, RRAS, PADI2, HEXB, NUAK2, ADK, NBR1, ABCC2, DACH1, TRIM34, MAT2A, INPP4B, FJX1, SPINK2, OPRM1, MED14, LAMB1, CXCL2, HMHB1, NPFFR1, PIGT, SLF2, COLEC12, DPYSL2, GLRB, DAAM2, UQCRFS1, PLPPR1, APLP2, TSPAN5, ST3GAL5, IPO8, MYCN, SQOR, PRSS37, CHST13, MSC, MAD2L1, GCNT4, CENPC, NT5C2, SAA1, JADE2, PGRMC2, UBE2H, GRIA1, ERCC1, DIAPH2, CDKL5, TGM3, TMEM109, ARID3A, ANAPC4, S100A6, PTPRM, LSM3, RDX, HAUS4, GNL2, NDUFB6, DR1, CNTN3, KDR, EIF3D, TRMU, ENPP2, RPS29, GRPEL1, CDH5, UBE2J2, WNT16, PAH, SNRPF, SERINC3, EEIG2, LOXL2, MYH9, LHFPL6, BCL11A, ANTXR1, NMNAT3, ID2, UBR5, CAMK2A, ADGRG2, RIOK2, TRIM23, DNM3, TK1, PAK2, CRY1, SNRPB, IVNS1ABP, SORBS2, CABLES1, NUP93, RTN4RL2, AREG, PPARG, DNAJC7, VCAN, CCAR1, FLI1, ARRDC4, TSPAN14, SYNGR1, PLXDC2, OR2F2, JDP2, N4BP2, GALC, TSHZ3, CCDC88B, SH3KBP1, RAP1GDS1, SEC31B, KIF14, MYO5B, CD58, ACAN, CDH22, NIFK, PRSS8, ADAMTS8, KSR2, CTXN3, DDX52, PHTF2, IQCK, NFASC, FABP5, CXCL3, SNCA, ATP7B, ERGIC1, KRT15, TMEFF2, NFKBIZ, ARAP2, GABRR2, COBLL1, HMCN1, NFATC3, KANK2, CPA5, TGFBI, TEAD4, NLRP12, TUFT1, CAV1, TBC1D12, DCTN6, KCNF1, PANK1, SH3GLB1, CNBP, PRKCA, EFEMP1, HTR1F, TFAP4, FGF10, ZSWIM6, ZNF516, CD36, PTEN, ITGB1, LIMA1, PKP1, ELOC, TMEM106C, SLC25A32, SULF2, MFAP5, CCN6, NCBP2, PUM3, GPR26, MRPS28, SRGAP2, SLC39A13, SLC25A18, CELA3B, DLL1, GPR37, RYR2, PEDS1, EGFR, RAP2B, MYH3, PTK2, KLHDC4, OIT3, PITPNC1, PTPRB, SLC22A11, SAR1A, CD200, CDK5RAP3, DSTYK, AAK1, AP1S2, GLI2, RBM7, RFTN1, USP6NL, MED15, OMG, DNM1L, USP34, SLC4A4, FZD4, PSME4, TMCC2, ASXL2, KCNJ15, CCNG2, NR3C1, FZD5, TANK, SEMA6B, ZNF599, STK39, SLC27A2, IKBIP, PCBP1, RPIA, NRG3, HGF, INSIG2, MMP13, ITGBL1, STK10, NALCN, SLC28A3, SS18, SLC18A1, DHX30, MAP1B, ENAM, MFHAS1, TCEA3, PGM2L1, CHRNB3, TXK, STX6, HTR1B, NAV3, COMMD5, ALPL, DNAJB12, CACNG6, RTEL1, GAD1, NFAT5, ARHGAP12, THRB, SF3A3, MTA2, SPIDR, ARHGAP21, RDH14, EPHA2, GRIP1, SERPINE1, NTN4, GK5, ALDH1L1, ASB2, NRM, ACTL7B, UBE2V1, CHSY3, CLDN14, UTP18, FGF2, ENTPD6, AEBP2, CP, NCALD, RXFP3, DENND2B, KRT8, HGSNAT, THY1, GALNT1, MGST1, OR10S1, UBC, CYB5B, GGT1, EYA3, CEMIP, CD300LF, OR4E2, MRM2, UCHL5, SENP1, HEY1, OR2K2, TRIP6, THSD1, SMYD3, ASPN, MYO16, F2RL1, MTSS1, SLC2A8, CDC42EP4, CCNY, HAS2, STT3B, SPHKAP, TOP2A, FOXN3, PRDM9, SPTLC2, PLAAT4, COL12A1, DHCR24, RSPRY1, EXOC6, MGAT5, ARHGEF17, ESD, GJB6, OCLN, MTUS2, TNS4, NUMA1, ADRA2C, ATP8B1, RGS9, MAP3K5, AMPH, CLYBL, PLEKHM2, POLH, POU4F3, PKP4, AMFR, CEP135, CLINT1, TRPC4AP, ODC1, ADM, PSMB7, BIRC6, FERMT2, ACOT12, VDAC1, FAT1, DIAPH3, PPP4R4, MEGF6, CAMK2N1, GNAI1, SH3BP4, MCFD2, LRFN2, SYK, F3, RALGPS2, MRGPRX2, KIFC3, CIP2A, SIAH3, SYNE1, GRHL2, DAZL, FIGN, IGF1R, SMURF2, RGR, COL8A1, BTRC, FGF18, LCOR, SDCCAG8, RGPD2, PPP2CA, PTPRK, TNFRSF21, XCL1, YWHAQ, TRPC4, COL4A2, APOA4, UBA6, CDH10, ST6GALNAC3, EPGN, IGFBP3, ZNF420, LHX4, ATP2C1, CNKSR2, PPARGC1A, TMEM94, ZC3H14, TFDP2, FBXL2, MINAR1, HEMK2, GPR171, ZNF33B, ITGA9, SRRM1, EML1, VPS53, NAE1, CENPA, ZNF792, EMP1, CFDP1, DPPA4, PDLIM5, AZIN1, GAS1, STK4, BRIX1, ZFPM2, NUDT4, ADAMTS3, MTHFD1, COL4A5, ZNF365, SERPINB1, UBE4B, CAPZB, S100A2, VPS13A, TEX14, FGF3, ANXA10, ZWILCH, TMCO2, LGR6, SLC44A2, SEL1L, EGLN1, ROBO4, LMO7, RXRA, TCP10L, ELL, TCF7L1, CAPN13, CPT1C, COG7, PIK3CA, APPL2, CLTC, MTHFD1L, BUB3, TNFAIP1, CTSC, UBAP2, KLRK1, TEX15, ACTR3, SLC16A5, SPTB, NOP53, ONECUT3, TTC13, SEPHS1, AGRN, CST3, PLAAT3, STAT6, CETN3, CA2, FZD1, RANBP17, GDA, OR2V2, CARD10, SNTB1, STC2, DDX21, CNGB1, MARCKS, HCCS, ADAM12, ZIC3, GRID1, KATNB1, MED13, KCNQ5, PEX26, EREG, PTCD3, SIPA1L1, ATXN1, TMEM158, PPP1R3C, GPM6A, DTNA, E2F7, ADAMTS16, AGGF1, EPHB6, FRMPD3, PTPRC, ISX, AUTS2, PTPRH, MED9, FCRL5, OR4N2, CD207, NSMCE3, ETV1, IL17RA, ACVR1C, JAK1, CTCF, STK32B, MATN2, PLCB2, WDR26, CDC7, CREB3L1, MCTP1, KLF5, VSX1, TNC, RNF24, RPRM, MED13L, MTMR10, TRIM44, PCDH9, CAPRIN2, NTM, SMOX, FIG4, PHKA2, CSNK1G3, TTC27, MPDZ, BPTF, WDFY1, TMCO1, PPP1CC, PSG1, SIK3, KNTC1, LSP1, SET, CLEC9A, DIO3, TH, FASLG, TIPARP, ZNF23, GPR45, STAT3, CRYBA4, SCGB1A1, CYC1, FGD3, RECK, IRF1, PDHA1, PLD1, MMP7, RGS1, DNAJC6, ATP10D, IL7, MASP1, KIF16B, TRAM2, STAC, TAF1B, MUC5AC, ELP4, ST6GALNAC4, CD180, OR10C1, KCTD20, CAMK1D, GPR156, CUZD1, SLTM, GALNT3, RAPGEF1, ADGRF1, PHLDB1, ARHGAP25, CAMK2B, GRID2, TXNDC16, DGKZ, RPL3, COL13A1, MRPL1, IL33, MAD2L1BP, MICU3, ETF1, GPC6, GREM1, MATN1, DDX18, AKR1B1, IRAK1, SLC1A7, POLR3G, RUNX2, XPO1, UMPS, COL11A1, TSPAN18, MFNG, GLIPR1, VEGFA, FRMPD4, MOSPD2, UBE2G2, BNIP2, EEF1A1, STAM, MTDH, NDUFC2, THOC1, NAALADL2, B4GALT4, GGTLC2, MED20, LRRC4C, PHOX2B, BCHE, KATNAL1, B4GALT1, APOB, POLDIP3, SMAD4, SPRED1, SNRPD2, RGS5, STYK1, ITPR2, PARP8, GCG, SERPINA3, FNIP1, ZMYM1, ARMC10, CCDC86, LIMK2, FSTL1, SPIN1, USP36, YPEL2, ME2, ANGPTL4, HEYL, PRSS12, PHACTR4, PPARGC1B, ANXA5, PDE6D, SLC4A10, ULK4, PRR16, NEGR1, NEK6, MYO18A, CADM4, BMP7, SMAD7, CST5, TSPAN15, PCLO, POMP, CYRIA, CAMTA1, LARP4, DUSP4, LMO4, MMP1, NLRP1, UTP20, CTDSP2, IL20RB, PRPS2, CIDEA, CHRNA10, PPP2R1B, TNFRSF13B, EYA2, APBA2, SENP2, PCSK1, YAP1, IER3, PDCD6, IQGAP2, AOX1, OSTF1, RNF43, LCMT1, RHOBTB3, IL21, VDR, MACF1, TSEN2, MED30, IL6ST, PLCZ1, TRMT1, NRXN3, RAB38, CDH24, RGS10, SOX4, FNBP1, TFEC, DGKI, SPANXC, ITGA4, CEL, TCP11L1, WNT4, UBE2F, CCNA2, MYO1B, DDX56, DUSP10, ABCC4, NUP214, BBS10, CHGB, SSH1, DNAJC15, ANKRD1, WNT2, IL24, MGAM, TSPAN3, SGCE, TIMP4, GRIN3A, CUL2, TCOF1, TIMP2, RRM2, SLC4A7, FCGBP, PDCD6IP, RPL26, GRIK3, ABCC3, BMAL1, TBC1D2, PCP4, NDUFAB1, ACSL3, PDE1C, DENND5A, SKAP1, SST, ZBTB38, ACACB, CTHRC1, ZNF572, EMP2, PTPRE, BET1, TCP1, KLRD1, PTPA, FAM20A, GPR150, RTN4IP1, GABRB1, SH2D4A, BCL3, HEATR1, CDK7, SERTAD4, APOLD1, OR10J1, TMOD3, KCNJ11, FRMD4A, RBM15, PPP1CB, GGT5, SPTLC1, RTP3, TRAF3IP2, PDE2A, DNAH5, SOX3, CCL20, IGFBP4, OSBPL5, ZNF675, NRF1, HERC3, CSNK1A1, JMJD1C, RBPMS, PRCP, PRSS23, TRIB1, MTUS1, LDB2, CDC42BPA, ITGB3, KCTD10, SIN3A, LRRC3, FOLH1, PTPRD, GUCY1A2, TXNL1, ZBTB17, DHFR2, CBL, NSUN2, SMS, MARF1, OR10W1, GOLPH3, CCN2, NCAPH, SLCO4A1, RYR1, SNTG1, PAFAH2, THOC3, ZNF280D, OR51B5, CENPF, NFX1, EPHB2, GRM7, PLIN2, FOSL2, TSC22D1, APOH, USP40, WWC2, AGAP1, CD28, POP1, WNT2B, BRIP1, ME3, GJD2, LAMA2, ABHD12, TBC1D8, LYPLAL1, STEAP3, DEK, NR6A1, IL6, LEPR, TNFAIP2, USPL1, TCF7L2, BMP6, TSHZ2, ATF2, LRRN3, RLN2, TBC1D9, KCNK3, MRPL15, TM4SF1, NUP85, PLCH1, SLC22A2, VAPA, TNFRSF19, SAV1, SP6, ENTPD7, FHIT, SORBS3, RAMP1, SLC38A2, KRT33B, PIK3CG, RALB, CRYBA1, PDE4DIP, AHCYL1, PRNP, FGB, FDX1, RPS6KA2, KCMF1, VAC14, LARS1, ZBTB41, FGD4, ZNF496, AGPAT4, METAP2, MKS1, RRS1, CNN2, GTPBP4, OLA1, PSMD6, GNE, FLRT1, PIF1, ZC3H4, NF1, HSPB8, BST1, GPATCH4, APC, FAM13A, NLRP10, GMCL1, KLHL24, HSPA9, CARHSP1, SNAP23, ADAM8, ZNF507, SEMA3C, SEC62, LAD1, MAS1, MORF4L1, KHDRBS3, XYLT1, DHRS7, PTPDC1, COL16A1, TMX1, TRIP10, LIMS1, LRCH3, PQBP1, EPB41L2, PMAIP1, PRRG1, AKAP7, ANKRD55, MMP3, CAST, COMMD1, KCNK13, EIF3F, APP, UGCG, SPANXA1, HERC1, DLG1, WWTR1, RUBCN, SPOCK1, POLE3, SEMA3A, GAB2, STXBP6, CAVIN2, PPM1H, BCAR3, ENG, MAP2K6, PDE5A, ACSS3, FGFBP1, ZMIZ2, IGF2BP2, PPP1R12A, PFN2, ADHFE1, DARS2, ZRANB1, AGO2, BAIAP2L1, SUDS3, DOCK4, PRKAB2, RAPGEF3, TACC2, TBC1D5, GLIS2, MED10, SLC7A14, EPHA5, PDE10A, PDHA2, PRKG1, NOVA1, FSHB, VSTM1, RCC1, MMP20, RAB31, HIF3A, SLITRK5, CDCA2, F2R, ITGA2, SYT9, FRYL, NTAQ1, WSCD1, MED12L, LAX1, MRPL18, TARS1, TACC1, AKT3, FAT4, USP25, PIK3C3, BCL2L13, FZD2, KCNB2, KIRREL3, ARID2, MTX2, SNAP25, FGF1, ADAM9, CSF2, COL4A4, RAB3GAP1, TM9SF3, OSBPL3, TM2D3, LIPC, LRBA, MYCL, CALB1, STK40, MME, SPRY4, ITSN1, ARID1B, CDC50A, CORO1C, RPLP1, EGF, DDX47, MOCS2, OLIG3, CHEK2, DYM, RCAN1, RRP1B, SAMD3, GNL3, SDC3, NUP160, PDE4D, ZNF573, RXFP2, PAPSS2, MSLN, TMED10, NDFIP2, SHB, TUBA1C, NPNT, SPATA13, CRISPLD1, ISL2, MAOA, POU4F1, ZMAT3, FSIP1, PCDH7, NR4A2, KIF20B, SLC19A3, FSCB, CLNS1A, MAGI1, TFAP2A, UNC5CL, VPS13D, SPAG16, GNPDA2, PTN, IGSF10, BID, OLFM2, APLNR, FANCB, KCNB1, STAMBP, HPCAL1, CSNK1D, COL6A6, NANOG, MGP, APOL2, ANKRD28, FBXO32, FABP6, DAB2IP, SORCS1, ST8SIA6, SCN8A, FGF12, ADAMTS6, TRAK1, UPB1, ZNF566, ANK2, IRS2, MEGF9, RPF2, DOK5, RPRD1B, MRPL46, CAP1, CNKSR3, PI4K2B, ERAP1, SLC25A23, MAP3K13, NCF4, LAMA4, TMEM200B, CNR1, PC, ORMDL3, NOX4, SP140, GMPR, CMKLR2, SORCS3, FMN2, MDH2, GADD45GIP1, THBS2, MAEA, HDAC7, HK2, ZIK1, MBNL1, SP3, EBNA1BP2, HELB, CLIP4, RPL22L1, EIF3H, EGLN3, KDM5A, CLDN4, PPP4R1, ZEB2, MYOCD, CDK5RAP2, PSTPIP2, IRX4, PPP6C, STAU2, YIPF5, CENPO, FEZ1, TDP1, PDE9A, METTL9, NGF, TMEM65, ARL5A, TRPC6, CDCA4, LRRC17, OR4F6, PLA2G4A, WDR72, NDST2, CTNNB1, SMC2, PGR, LMNB2, PARD3, RNF180, PHF21A, BAALC, ASCC2, IL1RAP, ADAMTS12, PTBP2, HMGA2, HTR7, FGF9, ELK3, SGIP1, NLN, WEE1, IFIT3, BIK, ZP4, RPTOR, GBF1, HNF4G, CYP11B2, EIPR1, NAGLU, PTPN3, OSMR, NSMCE2, SOX21, TBC1D19, FILIP1L, PAG1, MSX2, TBCE, U2AF1, SASH1, SFTPB, ZFX, DUSP7, ADAM17, MYO18B, ATP6AP2, GFRA1, AHNAK, CDC6, SSPN, CHRM2, MCM7, KCTD4, PDXK, CCN4, BAG3, SETD7, NCAPG2, STARD4, RNF217, CCNH, TGFBR2, SLC7A1, SLC7A13, CNNM1, INPP5B, PCDH18, PANK2, SLC38A1, KRT12, ALG10, IRF2, P2RY6, SAMSN1, GPC1, NEK2, ABI2, DYSF, MSH6, SPIRE1, ZSCAN21, KRT39, HSPA12A, UCHL3, SUCLG1, GNL1, SNX2, PDE3A, CD27, ZBTB35, COX7C, EVL, MRPL33, POLK, SPTAN1, FEZ2, GAP43, FBLIM1, RPH3A, SOST, MSL3, LRRK1, GTF2A1L, SAMD4A, ARHGEF9, ITPR1, RBM26, RBM19, SRGN, ARX, PSG2, ATXN7, NFIL3

Column: ncomms14744-s8.xlsx-Intersection_with_NHK_list-Number_of_overlaping_gene_target_hits
Caption: Supplementary Data 7Overlap between a cutaneous SCC signature and NHK and SCC13 ranked gene target hit lists and YAP/TAZ/TEAD target genes
Genes (145): SPINK5, TOGARAM1, AMOTL2, MTF2, GAPDH, SRGAP2, CNOT8, NUFIP1, BCAR3, NAA15, PSMD1, SHOX2, LMTK3, CALU, YTHDC1, YAP1, NHSL3, RPL26, MKLN1, SPART, RAPGEF3, PKP3, SRGN, EMILIN2, NUCKS1, DSC2, EIF2B2, RPL7, CDC5L, RPS4X, MGST2, ARAP3, CBR4, LMBRD1, NOP2, FAM13A, TRIB2, UBE2D4, RPS6KA4, FCN3, SUN2, SNRPG, KIF11, AGR3, USP47, SERPINB8, BAIAP2L2, POU3F1, ZCCHC24, LRRC20, ZNF473, SPTLC3, RPL23, ZBTB33, SNRPF, KDM2B, USP7, C2CD2, ARHGAP32, S100A3, SLC25A28, RUFY3, SF3A2, NFE2L3, RCE1, EVPL, TRAPPC10, SCEL, ERMP1, ZMYND8, RPS9, DSC1, SETD2, PCLAF, RPS5, NABP1, CASZ1, MYH14, RPL10, PPIP5K2, RPL10A, YIF1A, RPL17, RPLP1, ACCS, TMBIM6, SIAH2, QSOX1, SERF2, ALDH16A1, RPS25, DDX46, TPST2, CSTB, PHYH, TBC1D8, COG2, SLBP, SZT2, COX7B, SNRPD1, SF3B3, N4BP1, ZNF771, ZYX, PGAP3, PPP2R3A, IGF2BP2, PLVAP, NPL, RPL15, ATL1, MN1, COPS7A, SSR1, RPS21, DRP2, RPP40, MNDA, CEP152, CACNB3, POLR2J2, RDH10, IL18BP, PNPLA1, SH3BGRL3, TTC3, MED16, RPL38, WSB2, SMC3, BAZ2A, CD86, RFTN1, QDPR, LSM4, RPL34, RPS26, CHERP, FBN2, CLPB, SNRPD2, MTX1, PEG10, SGK1

Column: ncomms14744-s8.xlsx-Intersection_with_SCC13_list-Number_of_overlaping_gene_target_hits
Caption: Supplementary Data 7Overlap between a cutaneous SCC signature and NHK and SCC13 ranked gene target hit lists and YAP/TAZ/TEAD target genes
Genes (1549): IDH3A, EIF2A, KCNK7, POLB, KLF15, CLDND1, CYFIP2, XPOT, NKRF, PPP4R3B, POLR2K, CDC42EP4, KATNB1, FBXO21, STC2, ATXN2, DLD, PFN2, TCF7L2, KDM5A, RPL26, COPB2, YPEL2, MX2, ADH1B, CSTB, SDC2, PIAS2, SQOR, LRRC8D, SSR4, IQGAP3, ACADL, ODC1, LYN, LTA4H, AKR1C3, IL17RC, CDK16, ATP9A, SLC16A4, TRAK1, IGBP1, JPT1, N4BP1, ECM1, SH3BP5, XAF1, DDX46, FAS, NUMB, CYB5R4, SLC25A36, DOCK3, NOP2, COL11A1, FUCA2, FEM1B, NT5C2, FOS, VSIG8, IFI30, RASA4, COL4A1, SAFB, KLHL28, DYSF, DCTN3, CD36, THY1, USP6NL, CXADR, APLP2, MAP1B, AKAP1, TMED10, DZIP1, TUBG1, NEDD9, LRP4, CRLF3, XRCC2, FOXO4, BCAR3, HGD, GSDME, NEK4, EPHB1, CES4A, GPX7, NPAS1, HARS1, BLNK, RPS5, USP7, CASP1, ZBTB3, KLHDC2, SLC66A3, NPY1R, FOXC1, OCLN, SFN, CCL19, TUBA1B, NUDT21, DENND2B, IGFBP4, PRSS23, CARD10, DLG1, CHERP, ALDH7A1, LAX1, SF3A2, FCGRT, MYOM2, LSS, ASPH, ATP6V0E2, TCP11L1, PAQR7, TRIB1, CAV1, PJA2, KRT15, PRKAA1, TUBA3D, HIC2, EMP3, PRPF40A, ARIH2, RAB6A, SCGB2A1, BBS10, MAP2K7, MPHOSPH6, HP1BP3, SLC16A6, GFPT1, SST, CREB3, EIF2AK2, ILK, ALPL, EPHX1, PLD1, PNN, MEGF9, UBQLN2, CABLES1, FRYL, SLC7A1, GTPBP1, ZC3H14, DICER1, ZMIZ2, SOX21, ZYX, RPL13A, SPDEF, WNT2, STAU2, TLE5, MOAP1, KLK12, CTSZ, LRRC20, SOCS1, BTN3A3, MUC4, VWA5A, PLVAP, HLF, SERBP1, CCL20, SYNGR1, FBLN1, PROM1, PCLAF, TARS1, SPATA6, KLHL20, PRDX1, SEMA3C, EIF5, S100A2, CYP4B1, KRT6C, EXT1, TMEM51, GLS2, KAT2A, HSPB2, IVL, CAMSAP3, MPHOSPH10, CCL21, CDC42EP3, COL5A1, AKAP7, IQSEC1, COL4A2, ACOX1, TFEC, PIK3CA, ZNF771, C1QA, ADCY9, STAM, ARFGEF1, HTRA1, STXBP6, ARHGAP1, MED16, CTSL, TRAPPC8, HOMER2, LMNB2, TACC1, HDAC1, PI4K2A, CHL1, SERPINB1, YY1, EIF4A1, TREM2, EIF2B2, EFNA4, GPR68, RRAGB, ATP5F1D, BLOC1S1, UBE2E1, TRPC6, GALR3, PPP2CA, ITSN1, PRPF39, CDS1, TSHZ3, CAT, TFAP4, CIRBP, P2RY1, EREG, GSTO1, NCR2, ATP6V1C1, POLR2H, PRDX6, TOP2A, GALNT1, VTA1, SH3KBP1, HPGD, SUN2, CNN2, YARS1, PIGF, FLCN, ACLY, DDX17, PDCD10, ZFR, BRAF, POP1, IER3, MED14, WDR77, CHST3, PALM2AKAP2, LCN2, CSF1R, YWHAZ, CCN2, SLC20A1, CRABP2, TOP1, SPRY4, FAM13A, TUBA1C, CCT6A, COG2, INSR, UBE4B, MMP13, H1-2, LDLR, ARMC8, UBR4, DNAJB9, TMED5, GNL1, HIVEP2, EIF4H, HOXA5, MACROD1, ARG2, KCNJ2, CTDSP2, COL4A3, FLT4, SPP1, TMBIM4, EGR1, DYNLT3, CPEB3, IGFBP2, MMRN1, GBP1, AZIN1, GAS7, RPP40, ENPP1, PSME4, GMFG, UPP1, NCALD, SNRPF, FGD3, RPL15, CD207, AOX1, XRCC5, UBE2I, PIKFYVE, RAPGEF3, AQP9, PTPN13, ZNF79, ASMTL, IFIT3, PPP1R13B, SERPINE1, KRT7, TUT4, CMYA5, ZNF277, MBNL1, SSR1, SUPT20H, DYNC1I1, BCLAF1, RPL17, ATP12A, PDLIM5, SIAH2, TMF1, VIM, PPOX, APPL2, TNPO2, CSNK2B, NCLN, OIP5, ZFX, NDN, CYBB, PCNA, TGM3, RAB5A, SRGN, MTF2, LSM4, CSNK1A1, EIF2B5, DNM1, COX7A2, THYN1, CLEC7A, AP1G2, SLC5A1, SRSF5, PLEKHA4, TRAM2, OLFM1, DSC1, GNG11, DVL3, IER2, KRT23, ING4, PPP1R3C, NDFIP2, KANK2, RAB2A, FAT2, PADI2, TNC, DUSP21, STAG2, PIGL, DNMT1, RIF1, SLC16A7, ARPC4, GLMN, ZNF280D, MTMR11, DDIT4, EBNA1BP2, SHROOM2, SPART, PAIP1, FUT3, RGS10, TIMP3, NTM, DONSON, GRIP2, COPZ2, BPNT2, ACTR3, NOTCH1, ATP2B1, FRMD4A, HSDL2, RARG, CALML4, SULF2, FPGT, TLR2, ATP6V1A, GSTA4, SLC36A1, EGR3, TCEA3, CTSK, HCLS1, MAOA, CILK1, TXNDC12, SPRR1A, CLDN23, PSPH, APAF1, CCNB1, TCN2, PTPRN2, NEK2, CAST, TBC1D9, CYP26B1, ARID5B, CCT2, TFF3, GOLGA8A, DUSP4, RXRA, NR4A1, PPIP5K2, NUFIP1, GRHL2, ELL3, ARL1, PARP12, CDC7, SYK, CRADD, SPIDR, ALG13, BRCA1, CAMK2N1, POLE4, TRA2B, BOP1, ARAP3, FBL, ETV5, SFPQ, RALB, ITSN2, CST3, ANXA5, FAM117B, SLC25A1, CHN2, AHNAK, PANX1, CSNK1D, ASPN, DAG1, PDGFRL, MLLT11, SLC13A3, S100A11, DHCR24, SMPDL3A, DMTN, JADE2, TPR, FUT6, PRSS16, MGP, CDC42BPA, STAB1, CENPA, TIMM8A, HSPD1, JMJD4, RASD1, IRAK1, ACSS1, SACK1D, NOP53, SOD2, SECTM1, NCKIPSD, CENPC, UFC1, RGS2, PRKCA, CYBA, CTHRC1, ZNF84, PSMB1, HK2, TPRG1L, AZGP1, ATP9B, EIF6, CARS1, ITGB1, BICDL1, CFP, FNBP1, HSPA2, SH3GL3, GOT1, CHPT1, ARHGEF17, HLA-DPA1, PDLIM4, PEX2, TLE1, PSMD9, LAMB4, FBXO32, IL6, TRPV6, VAT1, PSMC2, IL12RB2, ITPA, LIMK2, PTPRE, MT4, S100A6, ZNF365, ZNF223, AKAP9, ZNF652, MAGI1, SYPL1, SSBP2, MAN1A1, STXBP3, RECK, LUM, SYF2, OGFOD2, GPRASP1, PDE1A, RBP4, MFAP3L, HIGD1A, IGF2BP2, NOVA1, AGPAT1, HADH, ARF6, L3MBTL1, PPP1R14C, THRA, FEZ1, NFATC3, DOCK2, CYC1, ZBTB16, AQP1, MAPK13, SZT2, TNNT1, LAMA4, PTPN3, PRMT3, FEM1A, FASTK, PPP4R1, HOXD11, PSMD7, KDM3B, ARHGEF6, AHNAK2, ZFP36, MATN2, FCGR2A, FNBP1L, DPT, UBA1, TIPARP, TMPO, SCEL, ABI1, YAP1, SH3TC1, HSPA4L, UBA6, SRCAP, CAPNS2, STING1, KLK1, MMP14, VCAN, NFYA, H3-3A, C7, N4BP2L1, ARHGAP21, PRKAR1A, VPS13D, PLS3, STK11, EFHC2, EEF1D, CXCL3, MTCL1, ABCC4, SLC2A8, FGF1, MMP23B, BICD2, SIK2, STAC, GPLD1, HIPK1, FXYD1, CASKIN2, SLC25A4, SENP2, MAPRE2, SIAH1, CHD4, AP1S2, USP9X, LRIG1, COPS5, NUP155, CTDSP1, TM6SF1, CDH5, IPO13, SSBP1, NCDN, ALDH2, SP100, MPC1, RASSF7, SCFD1, AOC3, REEP1, ZNF524, IDE, METAP2, PSMD12, PCDH7, TPM3, RANBP9, GFRA1, KLF5, KRT1, VPS4B, CXCL13, PDE4DIP, ZNF256, NFIB, KIT, PGRMC2, PECAM1, PPARG, PLS1, ACVR1B, FAM234B, HOXA9, CRISP3, MAD2L1, MGST1, NFE2L3, RAB20, HSP90B1, RNF115, CCT3, EPHA2, ATP6AP2, SYT17, PARVB, GBP5, MSRA, CDC5L, KIF5C, ATP2C1, S100A9, PRKRA, HOXC13, PAOX, SF3B3, GATB, PLAAT4, CCL27, SLC47A1, TYSND1, MAF, HELLS, RAB3GAP1, TIMM17A, SHTN1, EID1, NIPBL, HSPB3, ADM2, HAUS6, ZMYM5, HCCS, SDHA, CYP4F12, HNRNPH3, EGFR, PDCD6, ITGA2, TCOF1, COL6A1, FCGBP, DSTYK, ARPC1B, ALDOC, PTHLH, ANGPTL4, GJB6, CEP290, PCP4, UGCG, FAM167A, CUL5, COL5A2, PAICS, EXOSC7, BTRC, TNFAIP1, ATG2B, HAUS4, JAK2, CTSC, H2AC19, OVOL1, NQO1, TFDP1, RBM12, ICOS, LAMB2, NCOA7, CCNA2, IGF2BP3, FADS1, FGF9, NUMA1, KIF23, ETV1, RPL10, SP8, CEND1, AKR1B10, CASP3, RALGPS2, MT3, ANK2, MACF1, TPST2, IGF1R, PSMA1, SLC19A1, TMBIM6, MED13L, TNKS2, SLBP, EZH2, IDS, ATP6V1G1, KRT18, LSM14A, CALM1, UBE2H, PPARGC1A, METTL3, LAMB1, CSTF2, PRSS8, ABLIM2, COMMD10, PRDX3, FBXO6, EEF1G, SMARCD2, MMP7, DDX42, ADD3, SMOX, MTX2, METAP1, COL8A1, KLK13, PBX2, CTNNBIP1, ANTXR1, KNTC1, EXT2, TAF1B, CLYBL, SPAG16, STAT3, STK39, NCK1, DYM, ELL, PCBP2, EPHB2, CIRSR, CDCA8, TRIM23, CLDN7, CCPG1, F2R, DACT2, RAB40B, CANX, FMO1, NOX4, RPL13, ZDHHC3, CDC6, MTX1, LY75, CYP7B1, H3-3B, LOXL2, RALGPS1, STX19, CPA3, ZDHHC11, CUL2, RASGRP1, EGR2, MYH9, EMP1, DYNLL2, AMFR, GALC, GCA, HAS3, CLTC, MRPL23, MRPS11, FASTKD2, C2CD5, MYBL2, RUNX2, NR4A2, MSH3, CES3, NRAS, SEL1L, FABP4, TSSC4, F13A1, CACNB3, ATP5F1C, SNX27, EPB41L2, BDNF, PDE4D, AUTS2, RPS12, TBC1D8, MYCBP2, BCL6, ARAP2, PPP1R12A, NFIL3, LMNA, RORA, PLCG2, SPATA7, EAPP, CA2, TK1, AASDHPPT, NR3C2, COL13A1, LGALS1, L2HGDH, S100A3, RNASE1, PCOLCE, PHGDH, CCL8, RPS3A, ADGRL1, BUB1, CX3CL1, YIPF2, IFI27, ABCF2, SAP18, SLC61A1, EXPH5, CARHSP1, CELSR2, NEFL, PGAM1, BIRC6, BMAL1, MPHOSPH8, DUSP3, ANKRD36B, SNX11, AIF1L, TNFRSF19, RRAS, ZNF593, TMEM94, ARHGDIA, ADAM17, SDS, EPN1, ZNF573, CNOT10, ACSL3, PTGIS, CDK2, CLDN1, ABCC3, SLCO2B1, ANXA6, KPNA2, NES, BST1, SLC6A11, RPS15, ELOC, SRP9, PIP, HYAL4, SLC2A4, GLO1, PLK4, UXT, RDH16, PON3, AK3, SS18, WNK1, DDX52, KRT35, TMEM205, TNFSF10, CMKLR2, DNAJB11, ACOT7, OGT, TIMP4, MALT1, TIPRL, PIP5K1B, SP3, SLC27A1, CORO1B, FAM184A, TAGLN, WDR1, GSPT1, FKBP11, GTF2F2, CLCA2, SNRPG, RPS21, POLR3GL, REEP5, PAPPA, TOMM22, AKAP12, ADGRG2, BCAN, TRAPPC3, EPS8L1, SMG1, AKR1A1, TLE2, UMPS, PRAG1, NAA15, TSPY1, PROCR, KRT14, NHLH2, MINDY3, SYNE1, DHX9, COX4I1, ZNF318, ATG14, YPEL3, PSMC3, KREMEN1, RCN2, LSM1, CNTN6, VPS13A, S100A13, PKN2, COQ8A, AKR1B1, SLC22A3, GNLY, FHL1, GAS1, SETD2, CBX2, ELF1, MBP, GNA11, INPP4B, ANKRD46, FOSL1, RBM17, SLC29A3, RPLP1, HLA-DQB2, SLC30A3, GNAI1, PPFIBP1, DCUN1D5, LGTN, DEGS1, KCTD20, TRIM52, EPB41L3, SPTAN1, SPPL2A, PTPN6, HUS1, CALU, IARS1, CTNNB1, PIGV, RAMP3, H2AC20, YWHAQ, IL20RA, LMOD1, LRP8, GLB1L, PARD3, SRGAP2, FGFBP1, ZCWPW1, MIF4GD, GNE, KCNJ15, DUOXA1, YIF1A, ABI2, SETD3, AFDN, PCLO, LAMA2, OSBPL5, SLC2A1, NMI, MAP3K13, RPS25, AKAP8L, SGCE, WNT4, CEP152, COX5A, DYRK3, CD24, CPZ, GART, SMARCA2, SCRIB, CENPQ, NDUFAF1, TPX2, TKT, SACK1A, TM4SF1, CENPF, CDR2L, PDCD6IP, NKD2, TCN1, TUFT1, RFTN1, EFNB3, MBOAT7, UBE2F, GPR157, MOSPD2, POU2F3, CFDP1, GLRB, KRT13, GLA, NPAT, TFAP2A, NANOG, PC, HLA-E, NAP1L3, STAMBP, UQCRC1, DHRS7, PLAUR, CHD1, SRM, FBXO31, PFN1, ACO1, IL36G, EEF2, SH3YL1, APOC1, NUP160, GFOD1, IL20RB, ARGLU1, TCFL5, UBE2D4, EYA2, PARD6G, EPOR, TM2D1, NFX1, IRS2, PTPRM, CACNG4, HNRNPA1, RAMP2, SLPI, PARK7, NFE2L2, DPH3, EFEMP1, CD163, CALM3, CROCC, LAMP2, CCR6, HNRNPUL2, KLF4, FMOD, FHOD1, HLA-DRA, PSMA4, TM2D3, RCE1, KCND3, TNFRSF21, UBE2D3, CEMIP, BAZ2B, KRT6B, AVPR1B, BMP7, TFDP2, WEE1, SLC16A3, NDUFA8, DNAJA1, TRIP13, P2RX7, ARHGAP12, RCN1, SNAPC3, MYH11, BCL2, ID2, ITGBL1, CACNA1E, MASP1, DR1, ELF2, FBXL18, SPIN1, SRSF11, GPT, SAA1, RTCA, SPR, ZNF224, CDC20, PPP1R12B, WNT3, SPTB, CCT5, UBE2N, SLF2, IRF1, DCTN6, YTHDC1, HERC5, IL7, OTUB1, STX6, CCDC102A, RGS5, ZBTB18, COL12A1, CRY1, CIDEA, CDC14B, ADAMTSL2, CD58, SNRPD2, FBLIM1, UCHL3, APBA2, CGNL1, IRF8, FCER1G, G0S2, IFNAR2, FZD5, KAT6A, NRIP3, PSMD2, MMP3, PNPLA2, TUSC2, GPNMB, SNCA, PCF11, SNX21, MTHFD1L, GABARAPL2, ACVRL1, MAST3, CST6, SCGB1D2, POU6F1, MYH14, QPCT, RAB31, P2RY14, AGGF1, SPOCK2, CHD8, NINJ1, PPP1R1A, WIF1, MRPL58, DLG2, TPBG, FGF2, VAPA, IGF1, APOL6, S100P, BNC1, TMED3, PON2, ATOX1, ZNF254, DDX21, GTPBP4, SPON1, MR1, TRIM16, CENPE, PHC1, NUBP1, LAD1, ASNS, CAP1, SPRY1, MRPL45, AP2S1, PHYHIP, AMOT, RIMS3, SERPINA5, IL24, P4HA2, SOX10, UBE2Q2, IFIT1, CDH19, SMAD4, SPINK6, MYOZ1, TUSC3, HHLA1, FUT2, GYPC, BAK1, APP, ASGR1, ADGRG1, ENG, APLNR, CDK7, KRAS, IQGAP2, ENPP2, DAAM1, RALA, LIMA1, ACTG2, SPG11, FZD1, CREM, GAB1, ABCA2, CNGB1, UBN1, KIF5B, RNF125, FABP6, RGS1, CNNM2, PLLP, POLDIP3, NFKBIA, RHOBTB3, FLI1, JAM3, CEACAM1, NSMCE4A, PSMB7, C1QTNF5, PTPRB, ACACB, PHLDB1, CCNE2, RND1, PKM, TCEAL1, GPC1, ATXN7, GTF3C2, PPP2CB, DRD2, SAR1A, SAMSN1, EPHB6, UBAP2L, AGTRAP, ADK, PRMT1, FLNB, CDC42, PSMD14, GNRH2, TAF11, DIAPH2, DGCR6L, MFN1, ZMYM6, PDXK, NCBP2, HNRNPA0, AACS, CETN3, SIRT1, AREG, CNOT4, HIVEP3, RANBP1, ADM, RTP4, NCAPG, CAMK2B, DLX3, PEX3, SH3GL1, SMC3, OASL, ITM2A, NCBP1, CD151, FUBP1, SMURF2, TDRD3, PSME3, ITPR2, PITPNC1, TAF13, IFI44L, DNM1L, LILRB3, ARHGAP25, SHB, CSTA, GFRA2, PAPOLA, ESR1, TOMM40, CTPS1, RAD1, LCP2, FABP5, GTF2H1, TYROBP, MPDZ, ELL2, KDELR2, MYH3, NCOA2, POLR2J2, MMP1, CDKN1C, SNAPC2, DOP1A, DCLRE1A, FSTL1, TRMT11, HPCAL1, PDE2A, KLHL24, LGALSL, USP34, NFASC, SPCS2, NAV3, ADAM9, AEBP1, PFDN5, B4GALT4, IL4R, MATCAP2, LHFPL2, UBE2C, MBD4, FOXN3, ACP3, TACC2, ROGDI, WNT3A, KIF14, RPLP2, ARPC5, NKX2-5, XYLT2, UFL1, LIN7B, MYL9, PRODH, GLIPR1, TTC19, SNTB1, CTSF, RABIF, FAH, RPL6, ISG20, SLC31A1, PTGS2, PDHA1, FADS2, LDB2, ACCS, SCML1, CHEK2, JAG2, LAPTM4B, ATP10D, KDM5B, MYB, UBL4A, SERPINA3, GLUL, DNAJB2, COL4A5, BID, CNGA1, CCNB2, PKP1, MAP2K5, EIF3F, POP5, PKD1, AIM2, SLC16A10, ATP6V1F, KRT73, SIGLEC7, TULP4, NT5C3A, EHHADH, STK4, NDUFB10, GRAMD1C, TNFRSF1B, FCF1, EPM2AIP1, KIF2A, CD48, PA2G4, ARG1, DAAM2, U2AF2, CCN6, DGKD, EPN2, SSPN, RB1, RYK, BRWD1, STT3B, MYO1B, C2, GAPDH, SH3BP2, NMNAT3, PSMC6, RRM2, SFT2D2, PAK2, RAB8A, CCR7, SPN, AMD1, ACY1, EEF1B2, MAEA, CRY2, SH2D2A, MED6, CCM2, XYLT1, PKP4, ERAP1, BCL11A, RBPMS, KIFAP3, TGFB3, JUND, SLC25A28
